Paper: PMC6335596 (part 2 of 2)
Gene lists read by software from the paper's tables and supplementary files (Rummagene). Names were converted to human gene symbols, whatever the organism studied; row order is not kept.

Column: mmc2.xlsx-RNA-seq_Day_12_GATA6_Het-Genes_significantly_differentially_expressed_between_H9_and_GATA6_4ins_at_day_12_in_RNA-seq
Caption: and 6,977 genes between H9∗ and hiPSC clones 1 to 3 from patient A (**Table S1**)  Table S1. GATA6 RNA- and ChIP-Sequencing Analyses
Genes (1226): FOXD2, GRIP2, LPO, PUS7L, CLDN2, KCNN3, MYLIP, GC, CDC45, SFRP5, ISX, OVOL2, UHRF1, EIF3C, HPX, LDB3, SLC5A9, JAKMIP2, PTPRQ, GJD2, TPD52, DLK1, XK, JCAD, EEF1A2, ALDH1A1, GABBR2, SYT7, PTF1A, TRHDE, DHRS3, PTPRN2, MDGA1, UNC13A, PLPP5, MCM7, HPCA, KLK10, GCGR, TMCC3, PELI1, MET, NTN1, CD6, NKX2-2, DYNLT3, SYK, SLC4A7, CORIN, ACTL6B, MFNG, EPHB2, GAS1, MYO7A, SULT2B1, KCNK3, KAZALD1, STRA6, TCF24, WDR27, PAX4, HABP2, E2F8, GPRIN1, CGREF1, NMNAT2, SPATA18, GCLM, MAMLD1, CACNA1F, INPP5D, NPR1, GADD45A, RIMS2, HSPA12A, ABCG2, ARRDC3, SLC6A4, C1QL1, TWIST1, SYTL2, APLNR, UNC5A, CPNE7, NALF1, TTYH2, SLC17A9, FUT3, TGFB1, HPSE, AGER, FBXL16, ARHGAP22, ZWINT, SERPINB9, HHEX, SCN4A, SLC9B2, BTBD17, KCND3, PRSS1, DDC, CHRM3, DOCK8, CARTPT, NPPA, APOC3, SOD3, MTSS2, WSB1, ABI3BP, TSHR, ACTN2, GPRIN3, NOVA2, ALDH1A2, TNNT1, SLC2A13, UAP1L1, SV2C, GK5, NPM2, OAF, TRPM3, TNNT2, DHFR, MRPS17, VWCE, ISL1, DPP6, DTL, KCNJ6, PRLR, CRB2, BDNF, MYRIP, RYR2, CPLX1, GPATCH4, CLDN18, BNIP3, ARX, SLC19A1, CDKN1A, ADGRD1, PDZRN3, GAL, PDE1A, CHGA, ZNF382, ELAVL3, SNAI2, GDF6, TCF21, RNF152, TMEM184A, CIBAR2, TECRL, KREMEN1, LGI2, NPY1R, GATM, ITGA3, NPIPA1, FRY, SSTR1, CEP85L, FEV, NYAP1, ROR2, RIMBP2, PDE1C, SLC34A3, CYP4X1, GNG4, APOBEC2, DGKK, DNHD1, KCTD12, CDHR3, KCNB1, ZNF441, ATP1A3, ANKRD1, EMX2, ALDH3B2, PDE2A, TULP1, CEMIP, INSM1, GADD45G, TOR3A, CYP27A1, PHYHIP, NTNG2, LRRC32, TRIL, COL8A1, NPY, PCNA, CNGA3, FAM222A, TBX3, ENOX1, TMEM74B, STRC, PKDCC, DEFB1, MCM10, MYSM1, OSBPL10, KCNK5, PODXL, C2orf72, FBXO32, BNC1, NELL1, ABCA5, OSR1, PTN, SYP, LGALS1, CRYZ, GNG11, NPY5R, PLCXD3, SPRY3, CPEB2, SUSD2, KCNJ3, AMN, COL16A1, NEGR1, ZFHX4, FTCD, FRRS1L, L3MBTL1, CLDN11, AGXT, GRM4, LYSMD2, TLCD2, BMP2, MKRN3, RASA4B, SMIM32, HCN2, ACAN, GRIA2, RMI2, AOC2, HBEGF, CKMT1A, CORO2B, SERTM2, PTGDR2, ZNF83, UBE2QL1, LIPC, NEUROD1, PITPNM2, PCDH19, AMHR2, CYP26B1, ATP2C2, MANEAL, PTX3, PHACTR3, PEX5L, CACNA1I, KIF15, PCDH18, UNC79, BST2, UBA7, IGF1, AFP, CCDC88B, GRIA1, OXTR, NAV3, PROZ, RHBDL1, MT2A, KCNT2, SNAP91, MAOB, DLGAP3, AIF1, UVSSA, ZBTB7C, PDX1, GAD2, ITIH5, XBP1, SCGN, CKMT2, CMKLR2, PIGM, EMX1, QPCT, CIMIP2B, PDK3, BMP8B, AQP10, HOXB6, POLA2, LIPG, PIWIL4, CACNA2D1, PTPRN, CD38, EPS8L3, SST, OR51E1, IRX1, PDZRN4, ITGA8, CHRNB2, GLI2, KRT4, MGAM, CEBPZOS, SLC18A2, PRG4, LAMA4, LILRA6, SAMD5, CRYBA2, AKR1C2, EPHA8, KLHL35, C6, TMEM145, PITX1, MYBL2, KIF5A, ACP6, HOXC4, FRMD4A, HRH2, PLEKHH2, MARCHF4, TNFAIP2, AQP7, ANKRD65, NAAA, TTLL6, F3, DLX3, ADGRA1, ASPG, SLC30A10, NEU3, SVEP1, TRIM73, ELFN2, MN1, PID1, SLC7A14, NFIX, SLC9A3, ZNF385C, ATP8B3, ELL2, FZD5, GOLM1, TRIM14, PAMR1, FAM162B, RADX, DSCC1, INS, SORCS2, MTHFSD, GOLGA6L2, RHOH, GINS2, CNIH2, CCDC15, CGA, HERC5, CDH9, ZNF483, IRF8, ENO2, DGCR6, SFXN2, ISLR, EBLN2, RSKR, ARRDC4, COL1A2, MAMDC4, EML5, NSG2, MUC4, RET, COL14A1, CHL1, KLHDC7A, GDA, CLSPN, TCN1, RBFOX3, RAB3C, CCDC8, GRAMD2A, SNX31, LRRTM1, COL5A2, MYO18B, TPCN1, NEDD9, KEL, RNF180, TRIM55, G0S2, MCM5, FAM163A, REXO5, METRNL, RGS6, DSCAML1, CNTFR, CERKL, RGMA, GCK, SGIP1, ABCC8, PCSK2, MGAT5B, TTC32, LILRB5, PPP1R3C, CPEB1, H2BC5, ACVR1C, CPB1, TP53INP1, AMPH, HOXB5, CXXC4, ARHGAP4, NPDC1, FOXC1, DUSP5, SLC18A1, SVOP, IL18BP, INA, TNS1, CREB3L3, MAN2A1, BCAR3, COL6A3, CLIC5, GPR142, PAX6, GINS4, TMOD1, COL3A1, OLFM1, SPHKAP, MYT1, C2CD2L, C22orf42, ADAMTS18, EYA2, HAP1, HOXB9, F2, RIPOR3, NRIP3, IGFBPL1, EDA2R, CHRNA4, BAIAP3, ALX1, MGARP, GRM8, KLHL29, RYR1, VIPR1, CHST8, ATP2A3, UPB1, GCH1, BSN, PHF7, GCNT1, PPP1R1A, ZNF229, CCDC78, MS4A8, MMRN1, LHFPL6, GAL3ST4, ADAMTS2, RGS22, RTN1, PVR, GRIK3, CADM2, KCNJ8, FOXA3, ELOVL4, DNAH1, COL21A1, CPE, ARFGEF3, POSTN, FRMD4B, GABRB3, TMEM235, LY6H, NKAIN2, MASP1, APCDD1, RGS11, CACNA2D3, SCTR, KANK4, FGB, TMEM190, KCNH8, PRKCB, TTN, MICAL1, SLFN13, ASF1B, PSD, GREB1L, OTX2, SERPIND1, GDPD3, TTBK1, NPC1L1, ITPKA, DDN, WDR76, ZNF860, KCNQ3, ALPK1, KCNB2, RASD1, DISP2, L3HYPDH, SMPDL3B, FAM111B, SYT5, MMP17, GUCY1A2, TRIM50, CPA1, TYW3, TMEM130, RGS4, GRIA4, GFOD1, ACTG2, MSMO1, MROH6, CDH4, VCAN, ADAMTSL5, XIRP1, SERPINA1, SPINK5, KIAA1549L, DNAI4, SYT1, SLC38A11, SGK1, NRXN1, FOXM1, MEOX1, ALX4, UROC1, UNC45B, AJM1, ARID3C, LHFPL4, SYT14, CLVS2, SPC24, RBM33, SYNGR3, RASGRP3, HOXB7, GBP1, ACE, TNFRSF18, GASK1B, MCC, CRIP3, GCKR, SYBU, RASA4, CRH, PALMD, NKX6-1, FFAR2, CAMKV, SEC14L5, MPPED2, TMEM114, PIEZO2, FOXP2, ELAPOR2, IGSF21, ADCY4, CFI, OLIG2, CCDC154, CFAP107, CHGB, CYP2J2, XKR7, PIWIL2, FGA, WNT2B, C20orf203, SLIT1, LIM2, SLC25A53, TCERG1L, RGS9, EIF4A1, CD96, MGAT4C, KCNH6, ASCL1, LRRC74B, C3orf80, STOM, PIM1, LIG4, SAXO4, SERPINE1, GDAP1L1, OVGP1, HOXB8, MVP, GADL1, IGDCC3, NFIA, CACNA1B, IGSF22, IGFN1, NR4A3, TRIP13, NOL3, CRMP1, SLC27A6, PROCA1, HSD11B2, RORA, RNF128, RSPO1, NR2F1, KIF24, PDZK1, FSD1L, ANK1, PIGL, SULF1, MYL7, ARL4A, ST6GALNAC3, UTP14A, ONECUT2, SSC5D, BNIP5, PLD5, BMP4, GJA5, PNISR, MNX1, CCDC152, C11orf87, RGS17, COL7A1, DAAM2, SUCNR1, ANGPT1, BRINP1, SHISA7, SLC8A2, APOC1, RGS16, EPSTI1, FAHD1, RGS7, THSD4, ADAMTS20, TRPV2, HSF4, SCN3A, POU3F1, CALB1, SPATA6L, SLITRK6, DOK6, NEUROG3, CHRD, FAT4, MARCHF1, TCEA3, ADGRB1, CDX2, SRRM4, GINS3, IFITM10, FGF14, TSPAN32, BOLL, MPP1, OSR2, MYL3, LGI3, CRYM, UNC5CL, ADAM8, KIRREL2, LHX2, NETO1, DAB2, SIX1, SLC16A12, KCTD8, TAFA5, ATCAY, ARSI, EXO1, STXBP5L, DCC, UNC80, PLAT, BRINP2, RTL1, RAPGEF4, PTPRH, MYBPC3, PRSS2, TMEM151A, TMPRSS6, AOC1, MAP6, GNAO1, NEU4, PDK4, CCBE1, PRR18, KLHL14, AMER3, CNNM1, SLC2A3, RAB26, VTN, STAT4, TNFSF13B, PPP2R3B, CPLX2, CDK5R2, ADGRA2, ADRA2C, CACNB2, NRG2, BHLHE40, PLCB4, BMERB1, MMP2, CREBZF, LONRF2, GLI3, PPFIA4, SYT4, SYT6, SNPH, GLT1D1, HNF4G, TMPRSS13, TM4SF1, SLC12A1, CIMIP5, OVOL1, ANKS1B, DEPP1, TMEM119, ASIC4, PTPN5, GRAMD1C, SLCO2B1, AK5, TMPRSS3, KIF19, CNFN, HLA-DPB1, EMILIN1, GHRL, SHANK1, EN2, MYO16, TIPE3, ERP27, FAM181B, MYL4, NECAB2, CBARP, TUSC1, ST6GALNAC5, PLAC8, MOB1B, GOLGA8B, JAKMIP1, PPARGC1A, ADAMTS14, SNCAIP, EDN3, PXMP2, SLC26A3, IGSF1, APLN, GPAT3, LRP2BP, AARD, RBFOX1, SLC4A11, NUMBL, MYH6, NFASC, DRD2, CCDC141, SLC4A4, GDF15, VTCN1, TAGLN3, SSTR2, VWA5B2, F7, MEGF11, KLK13, SRL, CCDC183, PITX2, PSAPL1, TRABD2B, MYOCD, ATP6V0D2, DLL3, DES, SLIT2, ADAMTS19, PROX1, SLC8A1, HOXB4, VWA3A, ILDR1, SHROOM1, ARHGEF4, CNPY1, PDIA2, TXNIP, EPHB6, HCN4, SEZ6L2, SLIT3, LY6G5B, DYNLT5, CDC42EP5, RNF112, CHST2, PRLHR, WNT5A, CDH23, TOX, HSPA1A, GPR137C, ADCYAP1R1, SPOCK1, TYMP, BMP3, SOX1, TAFA3, SKA3, SPOCK2, RAP1GAP2, TMEM132C, CDR2, PAPLN, LINGO2, MAPRE3, STXBP6, A1CF, SFRP2, APOA2, ITIH2, GALNT14, SLC44A5, NDRG1, CCN4, HECW2, BCCIP, AOC3, AMIGO2, ATP1B2, RASSF2, BTAF1, PRRT2, TLR10, SEZ6, CNTN3, SLC35D3, VSTM2A, ADAMTS9, GIPR, MGP, HSPB7, ERO1B, SLC1A3, EHF, SCG2, PPP1R14C, BRSK2, KL, HMOX1, ENKUR, COXFA4L3, GRID1, TMEM196, PRSS12, LRRC17, USH1C, FAM229A, EXOC3L4, SLC26A4, GCNT4, GCG, FAM20A, CAMK2B, IRAK4, TMEM229B, CASP10, CBLIF, CDH17, IRX2, TMEM171, GOLGA8A, LANCL3, CELF4, MYLK3, CARMIL3, ECHDC3, CLU, WIPI1, MEIS2, GOLT1A, CKMT1B, PCDH15, SH3RF3, EML6, ZFHX3, TH, AGR3, FGG, KCNK17, SYCP2, SAMD11, GLYATL2, TMEM132B, INKA2, LIN7A, CD248, CATSPERG, MSRA, SPOCK3, HAS1, CEBPA, MFAP4, COL11A1, CDH18, PAK3, ORC1, MANSC1, AGTR1, CPZ, CAPN6, KCNK16, TINCR, LUM, TMT1A, PSD2, TMEM255A, GRIK1, KCND1, GPBAR1, GOLT1B, SLC28A2, CHST13, MT1X, CENPU, PCDHGB4, PRRT1, GRIA3, ERICH3, IGFBP6, GOLGA7B, CROCC2, FYB2, HLX, GSDMB, CPA2, TMEM51, TBX1, VRTN, CBLN2, LGALS3, ENO3, SMIM1, DGKI, ADCY1, TOGARAM2, ADCY2, HEPACAM2, TLCD3B, NRCAM, HSD17B1, F10, TSPAN2, LSAMP, UGT3A1, PKP3, FOXC2, PKHD1, STARD4, SP8, C7, SMARCA2, IHH, CLMP, WNT16, STMN2, NOL4, RPRM, ANKS4B, SHD, SLC7A7, ST8SIA3, PLXNC1, ASIC3, CPT1A, SCN1B, B3GAT1, CIMAP1B, CDCA5, NABP1, TNFRSF21, CRABP1, CTSF, IL10RA, CLIP4, UNC5D, CDH22, TMEM63C, PLPP3, RAMP1, HNMT, SYTL5, SLC38A3, MESP1, PHF24, SCRT1, ASCL2, GABRA2, POLR3B, PCSK1, CELF3, TDO2, SCUBE2, RRM2, SCG3, CALY, ASGR2, H2AC6, MIPEP, SLC1A1, TG, PCSK9, ONECUT3, HS3ST1, CHAF1A, BTN3A3, MAN1A1, PRDM6, PTER, ITIH1, OTULINL, NR5A2, NHERF4, HS3ST4, RUNDC3A, TMEM86B, PACRG, MTMR11, TSHZ2, ST18, CPEB4, LPCAT4, NEXMIF, ACTN3, TEX15, SPRY1, SLCO3A1, NOTUM, PRSS53, CALB2, WT1, PNMA2, RBM24, PSCA, NPPB, KIRREL3, COL13A1, AQP4, TTR, MALL, SMYD1, TUNAR, OGT, PLEKHA6, PLCH2, HNRNPM, FEN1, AGT, PLN, FABP5, GPD1, VSTM2L, EPHA10, VSNL1, FILIP1L, SEZ6L, CCDC71, TK1, LRRC7, CDYL2, RASL11B, RNF175, SLC2A14, ELAVL4, CDH3, TRMT9B, HOXB13, SERPINI1, NDUFV2, MAPK8IP2, ARC, GSTA2, DNAH11, MCM2, ERBB4, TUBA4A, BNC2, PYGM, RAB33B, C1QL3, EPCIP, KIF5C, NKX6-2, MKI67, LMO3, SNAP25, GPR119, APOBEC3D, HYPK, PCDH11X, ATP2B3, CDC6, NCAN, OVCH2, NEURL1, RIIAD1, DCN, PGM5, SLC22A3, SGCD, SERTAD4, SCD, HOXC5, TENM1, CADPS, PRUNE2, KLK6, NCAPH, FAM135B, CCDC80, CACNA1A, DISP3, RFTN2, PTAR1, ADGRF3, CCDC9B, FAM78B, NCKAP5, TM4SF4, DDR2, LENG8, C2, LRP2, SPTBN4, ABLIM2, ZNF449, E2F1, TBC1D26, LTB4R, HOXB1, AP3B2, BHLHE41, KCNH3, IGFBP5, MLXIPL, MGAM2, TNR, OLFML1, BRCA1

Column: mmc2.xlsx-RNA-seq_Day_12_GATA6_Het-Unnamed_12
Caption: and 6,977 genes between H9∗ and hiPSC clones 1 to 3 from patient A (**Table S1**)  Table S1. GATA6 RNA- and ChIP-Sequencing Analyses
Genes (1222): ELFN2, ATP1A3, SULT2B1, NTNG2, SRL, GCG, CAMKV, GRAMD1C, NRIP3, NEUROD1, CFI, PROX1, MYO18B, PPARGC1A, HAP1, SIX1, MVP, RORA, RYR1, COL5A2, CDH22, MYRIP, RTN1, C2orf72, GLI2, ADAMTS9, RNF152, CACNA1I, RAPGEF4, ADCYAP1R1, CACNA2D3, BRCA1, C2CD2L, PLXNC1, HYPK, AJM1, IGFBP6, SVOP, DRD2, SUCNR1, HOXB4, PRG4, ZNF83, MKI67, TECRL, TMEM132C, TAGLN3, CKMT1A, PCDH15, NR2F1, SYT1, CELF4, CYP27A1, GRID1, GCK, SLCO3A1, RNF180, KLHL14, NPPB, FAHD1, TMEM171, HLA-DPB1, NEXMIF, TMEM119, FAM229A, AFP, PLEKHH2, TIPE3, WSB1, GADL1, SPATA6L, SLC4A11, ASCL2, ACTG2, COXFA4L3, CHST8, TLCD3B, EDA2R, ATP8B3, SCG3, PTER, SLC26A4, ANGPT1, SYCP2, LRP2, ADGRA2, DES, POU3F1, SERTAD4, PTN, XK, NPDC1, CALB1, BNC2, PRLR, MTSS2, NTN1, OTX2, AGT, OVOL1, CHST13, CALY, A1CF, SNCAIP, NABP1, FYB2, NEURL1, COL6A3, SLC2A13, UGT3A1, ITIH1, TMEM235, EEF1A2, ASIC3, SLC18A2, NETO1, DGKK, KCTD8, VWCE, PRR18, ORC1, KLK10, TMEM114, DLX3, WDR76, NRXN1, INS, SLC9B2, CNPY1, HSPA12A, CD6, PIGM, KLHL35, C2, TLR10, TBX3, RNF112, ANKRD1, MAPK8IP2, RGMA, PITX1, CCDC141, DUSP5, H2AC6, EDN3, PCNA, TINCR, PPP1R1A, PKHD1, FGG, SERPINE1, LTB4R, ERO1B, IRX1, NKAIN2, SYTL2, NOL4, CCDC154, TXNIP, RNF175, AOC1, TMPRSS6, FEV, ST6GALNAC3, SYT6, CNTN3, MCC, GAL, TTR, SNAI2, CHRD, LYSMD2, APOA2, OSR1, ROR2, ACAN, SGK1, AOC2, SLC8A1, BAIAP3, METRNL, MCM2, CHRNB2, CDX2, L3HYPDH, EML5, VCAN, CCDC80, KRT4, GUCY1A2, ADAMTS19, GOLGA6L2, ACP6, RUNDC3A, GRIP2, SLC28A2, TMEM151A, GOLT1A, ZNF385C, VSTM2L, C3orf80, ARID3C, RTL1, IGF1, STXBP5L, USH1C, HABP2, GREB1L, SEZ6L, LILRA6, GDAP1L1, CLDN2, PRSS1, CRIP3, SLCO2B1, SYBU, SLC6A4, MTMR11, MAN2A1, MYL3, GINS4, SPRY3, ENOX1, VWA5B2, ENKUR, TNS1, HOXB13, NCAN, EHF, ELOVL4, PPFIA4, WNT5A, PUS7L, FAM111B, FRY, NYAP1, COL8A1, BMP8B, GRIK1, GPR142, CYP4X1, ALX4, MCM7, ASGR2, CPT1A, RBFOX1, NELL1, CHRM3, ITIH2, GATM, CRB2, VTN, ERP27, ARHGAP4, UNC5CL, SYT7, TTN, LIM2, DCC, ATCAY, CPLX1, PITX2, EMILIN1, WNT2B, ITGA3, PCDH18, DYNLT3, CREB3L3, RGS17, SP8, MYSM1, PIWIL2, CERKL, GJD2, TCF21, ATP2C2, JCAD, GAD2, PLEKHA6, SMYD1, PNISR, CORIN, AMPH, TUSC1, SOX1, ALDH1A2, FRRS1L, ADAM8, TRABD2B, TMEM255A, CDC42EP5, CHAF1A, ZWINT, TTLL6, CHRNA4, OVGP1, IGFBP5, CACNA1A, SNX31, UVSSA, GNG11, CNTFR, CNNM1, PNMA2, MOB1B, TMEM190, APCDD1, DNAH11, AQP10, RNF128, ARHGAP22, SLITRK6, KCNB1, QPCT, L3MBTL1, GCNT4, LY6G5B, CPZ, GPD1, GRIA4, UBE2QL1, CPB1, NOL3, FOXM1, NPY5R, PRLHR, PXMP2, PIM1, SLC27A6, LGALS3, EPS8L3, SLC7A7, UPB1, CGA, F7, TNNT1, UTP14A, CKMT1B, GFOD1, CRMP1, PELI1, GLYATL2, EMX1, FAM222A, PACRG, HPX, PTF1A, NFASC, CDKN1A, NKX6-1, SMPDL3B, BDNF, TOR3A, SYT4, GRIA2, LILRB5, NMNAT2, ALDH1A1, CBLN2, MAOB, HLX, PHYHIP, DTL, TRIM73, MMP2, MICAL1, UBA7, PDE1A, NPR1, TNNT2, HPSE, SYTL5, SCRT1, CNGA3, RGS7, TCERG1L, SPHKAP, OGT, EMX2, HECW2, MET, STRA6, SCN3A, DOK6, ACTN3, PYGM, HSPB7, CGREF1, RHOH, LRRC17, CDK5R2, CACNA1B, ISLR, TMEM229B, STAT4, OLFML1, TCN1, TRPM3, ARRDC4, ZNF441, PRDM6, MGP, GPRIN3, CADM2, SERPINB9, MT1X, MAMDC4, IL10RA, CHGB, ATP6V0D2, PAPLN, MYLK3, SLC9A3, CATSPERG, MANSC1, GPR119, POLA2, APOBEC3D, DNAH1, CD38, ENO3, CACNB2, PDZRN3, CIMIP2B, SCG2, PITPNM2, WT1, THSD4, COL1A2, RRM2, GRIK3, HPCA, GPBAR1, ERBB4, IFITM10, TMEM130, SERTM2, INA, FOXP2, CCDC183, TDO2, GSDMB, AK5, GABRB3, CADPS, SLC38A3, BMP4, SLC1A1, ADAMTS2, CRABP1, SAMD5, E2F8, OVCH2, BSN, SYP, MYL7, MCM5, SSTR2, KIF19, CORO2B, KCND3, TRMT9B, DHRS3, FGF14, LUM, CMKLR2, CLMP, CELF3, FRMD4A, TNFAIP2, GINS3, PSAPL1, TH, ADCY4, SRRM4, BTAF1, UNC5D, GRIA3, PAMR1, ADAMTSL5, OR51E1, TP53INP1, GAL3ST4, ABLIM2, CHST2, RIMS2, RASD1, CHL1, TPD52, PTPRQ, KANK4, TBC1D26, KCNN3, HOXB5, HERC5, CDH17, RBM24, CPLX2, DSCAML1, APOC1, CENPU, LINGO2, C11orf87, ADCY1, ARC, MEGF11, DAB2, SLFN13, RMI2, SGIP1, RAB26, VSTM2A, CLSPN, TMEM196, MYH6, ENO2, KCNH3, C20orf203, POSTN, FGA, CACNA2D1, FAM78B, XKR7, GADD45A, KAZALD1, KEL, GDA, GCKR, DOCK8, SERPINA1, ATP1B2, EIF3C, ILDR1, SLC8A2, IRF8, GPATCH4, NKX6-2, BRSK2, RGS4, ADGRD1, CDH4, PAK3, RASA4, XBP1, C22orf42, SLC44A5, LMO3, SSTR1, CPNE7, PTX3, TMEM132B, PLCH2, BHLHE41, RAB3C, PROCA1, VSNL1, PAX6, SPRY1, TRIM55, TRPV2, COL11A1, DAAM2, PAX4, SGCD, ZFHX4, NUMBL, RSKR, KCNK17, HBEGF, CIMAP1B, NECAB2, SEC14L5, CD248, KCNK3, CCDC8, APOC3, FOXC2, TRIM50, HNRNPM, KCNB2, RAP1GAP2, BMERB1, H2BC5, GASK1B, WIPI1, ARX, SLC30A10, GDF15, MYLIP, FOXA3, PCDHGB4, SMARCA2, KIAA1549L, PDE1C, IGSF1, FUT3, KIF5C, TM4SF1, GIPR, CPA1, CLIC5, GRAMD2A, PDX1, SLC25A53, FBXL16, HS3ST4, CCDC78, AGER, SLC17A9, CLDN11, CASP10, TTYH2, GCH1, RFTN2, PTPN5, ELAVL3, LGI2, PCSK2, SUSD2, FAT4, MT2A, DCN, F3, SEZ6L2, CYP26B1, SCUBE2, PDZK1, VWA3A, HSPA1A, CDHR3, TK1, ITIH5, BNIP3, PSD2, RAB33B, CREBZF, MYBL2, PLD5, KIF24, LGALS1, NAV3, RBFOX3, BRINP1, CARTPT, TMCC3, LENG8, EXO1, TMC6, GHRL, UROC1, SERPINI1, TMPRSS3, HNF4G, UNC5A, SNAP25, SCGN, RBM33, PHF7, MYT1, CYP2J2, KCNK16, UNC79, PLPP5, ACTL6B, NHERF4, AMN, BRINP2, XIRP1, PID1, ASF1B, PPP1R3C, ABI3BP, CNIH2, ANKS4B, LSAMP, MN1, SLC18A1, CLDN18, RASL11B, MYBPC3, SCD, FOXC1, PODXL, CCDC15, TMEM184A, CCDC9B, ABCA5, PLCB4, HEPACAM2, SLC22A3, HMOX1, MYOCD, ONECUT3, DYNLT5, ERICH3, COL13A1, RYR2, MSMO1, CTSF, KCNQ3, MTHFSD, KCNT2, TULP1, EPHA10, STXBP6, RGS16, PDE2A, PSCA, KLK6, EPSTI1, GCGR, MYO7A, OSBPL10, TNFRSF18, AGTR1, ANKRD65, TNR, GRIA1, CACNA1F, ADGRF3, MGARP, FAM163A, AQP7, OLFM1, FSD1L, TAFA5, AGXT, APLN, CRYZ, DNHD1, AMER3, MAPRE3, ADRA2C, MYL4, ADGRA1, GPR137C, APOBEC2, PRUNE2, WDR27, SPC24, FAM162B, KIF15, ACVR1C, STRC, MCM10, GPRIN1, MDGA1, GOLGA7B, CPEB2, TMEM51, MFNG, SORCS2, SPATA18, LIPC, TGFB1, BMP3, HOXB8, EPHA8, RET, AP3B2, PRSS12, CEBPZOS, MIPEP, OLIG2, TRHDE, GABBR2, EPHB2, TRIM14, NAAA, MPP1, KCNH6, CD96, ALDH3B2, NDUFV2, TMT1A, CHGA, SERPIND1, CRYBA2, MFAP4, LONRF2, NKX2-2, EBLN2, SLC1A3, KREMEN1, DLGAP3, LHFPL4, CRYM, SSC5D, ADAMTS20, INKA2, ST18, PTPRN2, C1QL1, MKRN3, SPINK5, ASPG, NPM2, TRIP13, SEZ6, CFAP107, TOGARAM2, INPP5D, PLN, ITGA8, CEMIP, NR4A3, SVEP1, IGDCC3, CPA2, GADD45G, CDH3, MMP17, CXXC4, C6, KCNH8, PDK3, SLC4A7, IGFBPL1, LPO, SPTBN4, BMP2, SMIM1, NPIPA1, LANCL3, PIEZO2, RAMP1, TMEM86B, COL3A1, DLL3, SKA3, SLC5A9, ARRDC3, ABCC8, SFRP5, EPHB6, AMIGO2, HAS1, SLC35D3, KLHDC7A, STARD4, BTBD17, SST, ZNF449, PCSK1, CDCA5, MLXIPL, ST8SIA3, HRH2, PVR, CEBPA, F10, RGS9, HOXB9, SFRP2, LIG4, FBXO32, LPCAT4, KCNJ8, COL16A1, NPC1L1, RPRM, HOXB6, EPCIP, NEUROG3, ONECUT2, BCCIP, GCNT1, SULF1, SHANK1, DLK1, PHACTR3, EML6, SOD3, DNAI4, KCNK5, TMEM63C, SYNGR3, BST2, TOX, NPEPL1, GRM4, RGS6, CCDC152, ZFHX3, CEP85L, SLC26A3, NRG2, ABCG2, CALB2, CCDC71, EXOC3L4, PPP2R3B, AGR3, CDC6, TG, DEFB1, DHFR, FABP5, TMPRSS13, LY6H, TBX1, MGAT4C, NFIX, SLC2A3, SCN1B, GJA5, PPP1R14C, PDIA2, TRIL, CBARP, RSPO1, BNC1, CKMT2, DPP6, FILIP1L, TNFSF13B, ZBTB7C, NEU4, DISP2, PRRT2, SHROOM1, CARMIL3, ACE, ARFGEF3, ZNF860, SPOCK1, G0S2, GRM8, APLNR, GNAO1, FOXD2, ACTN2, GABRA2, SLIT2, ELAVL4, PALMD, FGB, KCTD12, EN2, GK5, AOC3, NFIA, GOLGA8B, MALL, RGS11, MANEAL, MGAM, TSHR, CHN2, LHFPL6, TMEM145, UNC80, B3GAT1, GC, NPY1R, ELL2, BOLL, NR5A2, SNPH, PLPP3, RIMBP2, NEDD9, ATP2B3, PTPRN, GBP1, NCKAP5, HHEX, GNG4, EIF4A1, MESP1, OVOL2, KIRREL3, CCBE1, LRP2BP, PCDH19, GAS1, CPE, ST6GALNAC5, TNFRSF21, PTPRH, DGKI, MNX1, CLIP4, HSD11B2, HNMT, RHBDL1, C7, C1QL3, TWIST1, IL18BP, CRH, TCEA3, CCDC88B, PRSS53, GCLM, BTN3A3, TMOD1, NOTUM, LRRTM1, SLC7A14, DDN, IGFN1, PTAR1, HOXC4, ZNF382, SNX2, MPPED2, RGS22, ATP2A3, ANK1, EYA2, JAKMIP1, FRMD4B, CLU, FAM135B, CIBAR2, ADCY2, DISP3, CPEB4, IRAK4, E2F1, PDK4, PIWIL4, FZD5, SNAP91, SLC12A1, GOLGA8A, PSD, FEN1, PIGL, SLC2A14, CDC45, NPPA, IHH, TYMP, UNC45B, KLK13, CCN4, MASP1, IRX2, AARD, ECHDC3, CPEB1, HCN2, GLI3, BCAR3, KCNJ3, TTC32, NPY, OTULINL, SCN4A, DDC, SLIT3, ITPKA, ISX, TSHZ2, LAMA4, IGSF22, KIRREL2, MAMLD1, RIIAD1, SFXN2, VTCN1, PCDH11X, CDYL2, VIPR1, AQP4, KIF5A, TMEM74B, OAF, PLAC8, TYW3, LIPG, JAKMIP2, FAM20A, DDR2, POLR3B, NEU3, BHLHE40, FFAR2, MGAT5B, HOXB1, SPOCK2, GOLT1B, ANKS1B, TEX15, MMRN1, TPCN1, GINS2, HOXC5, RASA4B, CAMK2B, ARSI, TTBK1, NCAPH, ISL1, F2, UNC13A, COL21A1, INSM1, SH3RF3, WNT16, CDH23, CIMIP5, SAMD11, GLT1D1, DEPP1, GOLM1, GPIHBP1, PDZRN4, KL, ARL4A, SYT5, HSD17B1, SLC19A1, HNRNPU, SYK, TSPAN2, SLC4A4, ASCL1, ELAPOR2, RASSF2, MAN1A1, PTGDR2, LRRC7, AKR1C2, HCN4, PLCXD3, UAP1L1, NEGR1, VRTN, TCF24, KCND1, TUBA4A, TUNAR, SCTR, OSR2, LHX2, MEIS2, CDH9, SHD, AIF1, HOXB7, FTCD, GALNT14, COL14A1, MRPS17, KCNA3, SLIT1, KCNJ6, COL7A1, RADX, NDRG1, HS3ST1, TLCD2, CLVS2, DSCC1, MROH6, SLC34A3, IGSF21, NRCAM, PEX5L, ZNF483, MEOX1, NOVA2, GDPD3, CDR2, TENM1, FAM181B, TM4SF4, PROZ, NALF1, TSPAN32, DGCR6, ADGRB1, CNFN, STMN2, SLITRK2, PKP3, ADAMTS18, PGM5, CAPN6, PCSK9, OXTR, MAP6, ASIC4, PLAT, LIN7A, ZNF229, KLHL29, MSRA, LGI3, SHISA7, PKDCC, ADAMTS14, SLC38A11, BNIP5, GSTA2, SPOCK3, TAFA3, RASGRP3, SAXO4, LRRC32, ALPK1, HSF4, PRRT1, RIPOR3, CDH18, ARHGEF4, PRKCB, UHRF1, ALX1, AMHR2, LDB3, SV2C, MS4A8, MYO16, STOM, SLC16A12, MUC4, SYT14, GDF6
